Source: Rummagene, which extracts columns of genes from supplementary tables. Genes are given as human symbols even where the study used another organism, and not in the table's order.

Genes (17): ACTA2, ADCY7, ADCY8, AGTR1, GNG2, GNG4, GNGT2, ITPR1, ITPR2, ITPR3, MEF2C, PIK3R6, PLCB1, PRKAG2, RYR2, RYR3, SLC8A1
Column: 12872_2023_Article_3370.nxml--Gene_names
Caption: 26 SNPs, including chromosome number and gene and protein names, is shown in Table **3**  Information of the significantly different SNP loci of the 15 KEGG pathwaysITPR3PIK3R6ITPR2ACTA2GNGT2PRKAG2GNG4ADCY8RYR3GNG2SLC8A1ITPR1MEF2CADCY7RYR2AGTR1PLCB1

Paper: PMC10314512
